Paper: PMC10362498
Source: Rummagene, which extracts columns of genes from supplementary tables. Genes are given as human symbols even where the study used another organism, and not in the table's order.

Column: mmc1.pdf-0-Target; mmc2.pdf-8-Target
Caption: 1B. This observation was readily apparent for multiple microscopic fields in two independent experiments (**Figure S1**)  Document S1. Supplemental experimental procedure, Figures S1–S6, and Tables S1–S3
Genes (11): ABCB11 CYP2E1 EPCAM FAH GLUL HNF1B HNF4A ITGA6 KRT19 SOX9 SPP1

Column: mmc1.pdf-1-Target; mmc2.pdf-9-Target
Genes (5): CD24 EPCAM ITGAM PECAM1 PTPRC
